Paper: PMC11238916
Gene lists read by software from the paper's tables and supplementary files (Rummagene). Names were converted to human gene symbols, whatever the organism studied; row order is not kept.

Column: KMAB_16_2375798.nxml-Table_2-Protein
Genes (9): CES1, PLA2G15, GNS, PLD3, LPL, IAH1, PPT1, LIPA, SMPD1
